Paper: PMC10061289 (part 1 of 2)
Gene lists read by software from the paper's tables and supplementary files (Rummagene). Names were converted to human gene symbols, whatever the organism studied; row order is not kept.

Column: MOL2-17-629-s002.xlsx-Immune_gene_signature-Supplementary_Table_2a_Curated_gene_signatures_for_the_estimation_of_immune_cell_infiltration
Caption: glioma single‐cell RNA studies were included to form a glioma‐specific immune gene panel (Table **S2**)  Table S2. Gene sets of transcriptomic signatures  Click here for additional data file
Genes (770): ABAT, ABCA1, ABCB1, ABCD1, ABHD3, ABTB1, ACADM, ACAP1, ACP5, ACTG1, ACTN4, ACTR3, ADA2, ADAM12, ADAM28, ADAM8, ADAMTS12, ADAMTS3, ADCY9, ADGRE1, ADGRE3, ADRM1, AHCYL1, AHCYL2, AHNAK, AHSA1, AICDA, AIF1, AIM2, AKNA, AKR7A3, AKT3, ALCAM, ALDH1A2, ALDH3A2, ALDH9A1, ALOX15, AMPD2, AMT, ANK1, ANKRD22, ANXA5, APOBEC3A, APOL3, AQP3, AQP9, ARHGAP10, ARHGAP15, ARHGAP25, ARL1, ASB2, ASGR1, ASGR2, ATIC, ATM, ATP10D, ATP5F1A, ATP5F1B, ATP5MG, ATP6V1A, ATP6V1B2, AXL, B3GALNT1, B3GALT2, B3GAT1, BACH2, BASP1, BBS12, BCL11B, BCL2, BCL2L1, BCL6, BIRC3, BIRC5, BLK, BMI1, BRIP1, BST1, BST2, BTN2A2, BTN3A2, BTNL8, BZW2, C1GALT1C1, C1QB, C1QC, C1orf162, C1orf54, C2CD4A, C2CD4B, C3AR1, C5AR2, C5orf15, CA2, CALD1, CAMTA1, CAPG, CAPZA1, CARD8, CASP3, CASP5, CASQ1, CAVIN2, CBX6, CCDC88A, CCL1, CCL13, CCL14, CCL18, CCL20, CCL21, CCL23, CCL26, CCL3L1, CCL3L3, CCL4, CCL5, CCNA1, CCNA2, CCNB1, CCR2, CCR5, CCR7, CCR9, CCT6B, CD101, CD109, CD14, CD151, CD160, CD180, CD19, CD1D, CD2, CD200, CD207, CD209, CD22, CD27, CD300E, CD300LB, CD300LF, CD302, CD33, CD36, CD37, CD38, CD3D, CD3E, CD3G, CD4, CD40, CD47, CD48, CD52, CD53, CD55, CD59, CD6, CD63, CD68, CD69, CD7, CD70, CD72, CD79B, CD83, CD84, CD86, CD8A, CD96, CDA, CDC25C, CDC5L, CDC7, CDH2, CDH3, CDHR1, CDK5, CDK5R1, CDKN3, CEACAM3, CEACAM8, CEBPA, CENPF, CETN3, CFHR3, CFL1, CFLAR, CFP, CHRM3, CHST12, CHST15, CLCN5, CLEC10A, CLEC17A, CLEC1A, CLEC4A, CLEC4C, CLEC5A, CLEC7A, CLEC9A, CLIC2, CLIC3, CLTB, CMA1, CMKLR1, CNPY3, CNPY4, CNR1, CNR2, COL23A1, COL4A1, COL4A4, COL5A3, COX7A2L, CPA3, CPM, CR2, CREB1, CREB3L4, CREB5, CRTAM, CRTC2, CRTC3, CRYBB1, CSE1L, CSF1, CSF1R, CSF2, CSF2RA, CSF3R, CSNK2A2, CSRP2, CSTA, CSTB, CTBS, CTPS1, CTSD, CTSG, CTSS, CTSZ, CX3CR1, CXCL1, CXCR1, CXCR2, CXCR4, CXCR6, CYBB, CYLD, CYP27A1, CYP27B1, CYRIA, CYTH1, DAB1, DAB2, DACH1, DAPK1, DAPK2, DAPP1, DARS1, DAXX, DAZAP2, DBNL, DCAF12, DDX17, DDX55, DEPDC5, DGKH, DHFR, DLC1, DLEU7, DLL4, DNAJC12, DOC2B, DOCK9, DPP4, DPYD, DRC2, DUSP14, DUSP2, DUSP6, DYNLL1, DYRK2, EGR3, EIF1, EIF3M, EIF4A1, ELMO2, ELMOD3, EMP1, EMP3, ENC1, ENG, ENPP1, ENTPD5, ERBB3, ESCO2, ETS1, EVI5, EXO1, EXOC6, EXOSC9, EZH2, F11R, F12, F13A1, FABP1, FABP5, FADD, FASLG, FBXO30, FCAR, FCER1A, FCER1G, FCGR1A, FCGR2A, FCGR2B, FCGR2C, FCGR3A, FCGR3B, FCN1, FCRL1, FCRL2, FCRL3, FCRL4, FCRL5, FCRL6, FCRLA, FERMT3, FES, FFAR2, FGF18, FGF2, FGF7, FKBP4, FLT3LG, FN1, FOSB, FOSL1, FOXP3, FPR1, FPR2, FRAT2, FRMD4A, FST, FSTL1, FTL, FUCA1, FURIN, FUT4, FUT5, FYN, FZD2, FZR1, GAB3, GABARAP, GASK1B, GATA2, GATA3, GATM, GBP3, GDE1, GEMIN6, GFPT2, GIPR, GLIPR1, GLS2, GLUD1, GM2A, GMPR, GNAI1, GNG7, GNLY, GPR137B, GPR18, GPR183, GPR25, GPR27, GPR65, GPRC5C, GPSM3, GPT2, GPX1, GRB2, GREM2, GRIN1, GSS, GSTA4, GUSB, GZMA, GZMH, GZMK, GZMM, HAL, HAPLN3, HAVCR1, HDAC9, HDC, HDGFL2, HELLS, HEY1, HIGD1A, HIVEP2, HK3, HLA-DMB, HLA-DOB, HLA-DPA1, HLA-DPB1, HLA-DQA1, HLA-DQA2, HLA-E, HNMT, HOXA1, HRH1, HS2ST1, HS3ST1, HSD11B1, HSPA4, HSPA6, HSPB6, HTR2B, HUNK, HVCN1, IARS1, ICAM2, ICAM3, IDH3A, IFI16, IFITM2, IFT80, IGF1, IGF2, IGFBP5, IGSF6, IKZF1, IL10RB, IL12A, IL17A, IL17C, IL17F, IL17RA, IL17RC, IL17RE, IL18BP, IL1RN, IL21R, IL23A, IL26, IL2RB, IL32, IL34, IL3RA, IL4R, IL5RA, ILDR1, INKA2, INPP5F, IRAG2, IRF1, ISM2, ITGA2B, ITGA4, ITGA9, ITGAL, ITGAM, ITGAX, ITGB1, ITGB2, ITGB4, ITIH2, ITK, IVNS1ABP, KANK2, KDM4C, KIF11, KIR2DL1, KIR2DL2, KIR2DL3, KIR2DS1, KIR2DS2, KIR2DS4, KIR2DS5, KIR3DL1, KIR3DL2, KIRREL3, KLF5, KLHL21, KLHL7, KLRC1, KLRF1, KLRG1, KNTC1, KRT23, KRT80, KRT86, L1CAM, LAIR2, LAMC1, LAMP2, LAMP3, LCK, LCORL, LDB3, LGALS1, LGMN, LILRA5, LILRB5, LIME1, LIPA, LMNB1, LONRF3, LRP1, LRRC32, LRRC42, LSP1, LST1, LTC4S, LTK, MAGED1, MAK, MAN1B1, MAPK7, MARCKSL1, MARCO, MBP, MC5R, MDH1, MERTK, METRNL, METTL21A, MFAP3L, MGAM, MICA, MICAL3, MICB, MINPP1, MLST8, MMD, MMP12, MMP15, MMP25, MNDA, MOCOS, MPL, MPZL1, MRC1, MS4A1, MS4A2, MS4A6A, MSRB1, MYC, MYL6B, NAA16, NCAM1, NCF1, NCOA4, NCR1, NCR2, NDUFB9, NEFL, NFATC2IP, NFKBIA, NIBAN3, NKG7, NME8, NOL11, NOS2, NOTCH3, NPL, NR4A3, NRP1, NRP2, NTRK1, NUCB2, NUF2, OFD1, OGT, OSBPL1A, P2RX5, P2RY10, P2RY14, PARVG, PDCD1, PDCD1LG2, PDCD6, PDE4B, PDE6C, PDGFRL, PDIA4, PDPN, PELO, PGGHG, PHLDA1, PHRF1, PIK3IP1, PILRA, PKD2L2, PKM, PLA2G4A, PLAU, PLEK, PNOC, PNPLA6, PORCN, PQBP1, PRC1, PRDX1, PROK2, PRSS23, PSAP, PSAT1, PSMC4, PTGDR2, PTGER2, PTGES2, PTGIR, PTGS1, PTGS2, PTRH2, RAB1A, RAB27B, RAB38, RAE1, RAET1E, RALB, RARA, RBMS3, RCSD1, RDX, REPS1, RETNLB, RETREG1, RGS1, RGS16, RHOA, RNASE2, RNASE3, RNF125, RNF128, RNF141, RPL37A, RPS24, RPS7, RPS9, RRAGD, RRP12, RTKN2, RUBCN, RUNX2, RYR1, S100A12, S100A4, S100A8, S100A9, SAMSN1, SAV1, SCG2, SDCBP, SEC14L1, SELE, SELL, SELP, SERTAD2, SETD7, SFXN3, SH2D6, SH3KBP1, SIGLEC1, SIGLEC10, SIGLEC14, SIGLEC5, SIGLEC6, SIGLEC7, SIGLEC8, SIGLEC9, SIK1, SIRPA, SIRPG, SIT1, SKAP1, SLA, SLAMF9, SLC15A3, SLC18A2, SLC25A37, SLC35B3, SLC6A4, SLC7A7, SMAD4, SMCO4, SNURF, SORL1, SOX5, SP100, SPCS3, SPIB, SPP1, SRA1, ST3GAL6, ST8SIA4, STAB1, STAC, STAP1, STAT5A, STAT5B, STEAP4, STX4, SYNM, TACSTD2, TAGAP, TAL1, TBX21, TCL1A, TEX264, TFEC, THBD, THUMPD2, TIGIT, TIMM13, TIPIN, TLR8, TLR9, TMBIM6, TMED2, TMPRSS3, TNFAIP2, TNFRSF10C, TNFRSF11A, TNFRSF17, TNFRSF1A, TNFRSF6B, TNFSF14, TNIP2, TOGARAM2, TOX4, TPK1, TRADD, TRAF1, TRAF3IP2, TRAT1, TREM1, TREM2, TREML1, TREML4, TRIB2, TSLP, TXNIP, TYRO3, UBA52, UBASH3A, UBD, ULBP1, UPK3A, UPP1, UQCRB, USP9Y, VCAM1, VIM, VNN1, VNN2, WIPF1, WNT5B, XPO6, XRCC6, YBX2, ZAP70, ZCCHC2, ZCRB1, ZEB2

Column: MOL2-17-629-s002.xlsx-Genesets_for_immune_escape-Supplementary_Table_2b_Genesets_for_GSEA_score_calculation
Caption: glioma single‐cell RNA studies were included to form a glioma‐specific immune gene panel (Table **S2**)  Table S2. Gene sets of transcriptomic signatures  Click here for additional data file
Genes (1326): A2M, ABCB9, ACAN, ACE, ACKR3, ACTB, ACTG1, ACTN1, ACTN2, ACTN3, ACTN4, ACTR10, ACTR1A, ACTR1B, ADA, ADAM10, ADAM12, ADAM15, ADAM17, ADAM19, ADAM8, ADAM9, ADAMTS1, ADAMTS14, ADAMTS16, ADAMTS18, ADAMTS2, ADAMTS3, ADAMTS4, ADAMTS5, ADAMTS8, ADAMTS9, ADCY1, ADCY2, ADCY3, ADCY4, ADCY7, ADCY8, ADCY9, ADD2, ADM, ADORA2A, ADORA2B, ADRA1A, ADRA1B, ADRA1D, ADRB1, ADRB2, ADRB3, ADTRP, AFDN, AGER, AGRN, AGTR1, AIF1, AK4, AKAP12, AKT1, AKT2, AKT3, ALDOA, ALDOB, ALDOC, ALOX15, ALOX5, AMPD3, ANGPTL4, ANK3, ANKZF1, ANXA1, ANXA2, AP1B1, AP1G1, AP1M1, AP1M2, AP1S1, AP1S2, AP1S3, AP2A1, AP2A2, AP2B1, AP2M1, AP2S1, AP3B1, AP3D1, APOA4, APOH, APP, ARF1, ARG1, ARG2, ARHGAP35, ARHGAP5, ASPN, ASS1, ATF3, ATG5, ATP2A1, ATP2A2, ATP2A3, ATP2B1, ATP2B2, ATP2B3, ATP2B4, ATP7A, AVPR1A, AVPR1B, AZGP1, B2M, B3GALT6, B4GALNT2, BAD, BCAN, BCAP31, BCAR1, BCL10, BCL2, BCL6, BDKRB1, BDKRB2, BGN, BHLHE40, BIRC2, BIRC3, BMP1, BMP10, BMP2, BMP4, BMP7, BNIP3L, BRAF, BRS3, BSG, BST1, BTG1, BTLA, BTN2A2, CA12, CACNA1A, CACNA1B, CACNA1C, CACNA1D, CACNA1E, CACNA1F, CACNA1G, CACNA1H, CACNA1I, CACNA1S, CALM1, CALM2, CALM3, CALML3, CALML5, CALML6, CALR, CAMK2A, CAMK2B, CAMK2D, CAMK2G, CAMK4, CANX, CAPN1, CAPN10, CAPN11, CAPN12, CAPN13, CAPN14, CAPN15, CAPN2, CAPN3, CAPN5, CAPN6, CAPN7, CAPN8, CAPN9, CAPNS1, CAPNS2, CAPZA1, CAPZA2, CAPZA3, CAPZB, CARD11, CASK, CASP3, CASP6, CAST, CAV1, CAV2, CAV3, CAVIN1, CAVIN3, CBFB, CBLB, CCDC88B, CCKAR, CCKBR, CCL19, CCL2, CCL21, CCL25, CCL28, CCL5, CCN1, CCN2, CCN5, CCND1, CCND2, CCND3, CCNG2, CCR2, CCR7, CD151, CD160, CD177, CD1A, CD1B, CD1C, CD1D, CD1E, CD207, CD209, CD24, CD27, CD274, CD276, CD28, CD300A, CD36, CD38, CD3E, CD4, CD40LG, CD44, CD46, CD47, CD5, CD55, CD6, CD68, CD70, CD74, CD80, CD81, CD83, CD86, CD8A, CDC42, CDH1, CDKN1A, CDKN1B, CDKN1C, CEACAM1, CEACAM6, CEACAM8, CEBPB, CENPE, CERCAM, CHAD, CHP1, CHP2, CHRM1, CHRM2, CHRM3, CHRM5, CHRNA7, CHST2, CHST3, CHUK, CITED2, CLEC4A, CLEC4G, CLEC4M, CLTA, CLTC, CMA1, COL10A1, COL11A1, COL11A2, COL12A1, COL13A1, COL14A1, COL15A1, COL16A1, COL17A1, COL18A1, COL19A1, COL1A1, COL1A2, COL20A1, COL21A1, COL22A1, COL23A1, COL24A1, COL25A1, COL26A1, COL27A1, COL28A1, COL2A1, COL3A1, COL4A1, COL4A2, COL4A3, COL4A4, COL4A5, COL4A6, COL5A1, COL5A2, COL5A3, COL6A1, COL6A2, COL6A3, COL6A5, COL6A6, COL7A1, COL8A1, COL8A2, COL9A1, COL9A2, COL9A3, COLGALT1, COLGALT2, COMP, CORO1A, CP, CR1, CRK, CRKL, CRTAM, CRTAP, CSK, CSRP2, CTLA4, CTNNB1, CTRB1, CTRB2, CTSB, CTSD, CTSE, CTSF, CTSG, CTSH, CTSK, CTSL, CTSS, CTSV, CX3CL1, CX3CR1, CXCL12, CXCL13, CXCL6, CXCR4, CYBA, CYBB, CYRIB, CYSLTR1, CYSLTR2, DAG1, DCN, DCTN1, DCTN2, DCTN3, DCTN4, DCTN5, DCTN6, DDIT3, DDIT4, DDR1, DDR2, DENND6A, DIAPH1, DLG1, DLG5, DMD, DMP1, DMTN, DNAJA3, DNM2, DOCK1, DOCK8, DPP4, DPYSL4, DRD1, DRD5, DSPP, DST, DTNA, DTX1, DUSP1, DUSP10, DUSP3, DYNC1H1, DYNC1I1, DYNC1I2, DYNC1LI1, DYNC1LI2, DYNLL1, DYNLL2, EBI3, EDN2, EDNRA, EDNRB, EFEMP1, EFEMP2, EFNA1, EFNA3, EFNB1, EFNB3, EGF, EGFR, EGR3, ELANE, ELK1, ELN, EMILIN1, EMILIN2, EMILIN3, ENO1, ENO2, ENO3, EPO, ERAP1, ERAP2, ERBB2, ERBB3, ERBB4, ERO1A, ERRFI1, ETS1, EXT1, EZR, F11R, F2R, F3, FADD, FAM162A, FBLN1, FBLN2, FBLN5, FBN1, FBN2, FBN3, FBP1, FCER1G, FCGR1A, FCGR2B, FERMT3, FGA, FGB, FGF2, FGFR1, FGG, FGL1, FGL2, FLNA, FLNB, FLNC, FLOT1, FLOT2, FLT1, FLT4, FMOD, FN1, FOS, FOSL2, FOXA1, FOXA2, FOXJ1, FOXO3, FOXP3, FSTL1, FSTL3, FURIN, FUT3, FUT4, FUT7, FUT9, FYN, GAA, GALK1, GAPDH, GAPDHS, GATA3, GBA1, GBE1, GCK, GCNT1, GCNT2, GDF5, GFUS, GLI2, GLI3, GLMN, GLRX, GNA11, GNA14, GNA15, GNAL, GNAQ, GNAS, GNRH1, GOLPH3, GPAM, GPC1, GPC3, GPC4, GPI, GPNMB, GRAP2, GRB2, GRHPR, GRIN1, GRIN2A, GRIN2C, GRIN2D, GRM1, GRM5, GRPR, GSK3B, GYS1, HACL2, HAPLN1, HAS1, HAS2, HAVCR2, HDLBP, HES1, HEXA, HFE, HGF, HHLA2, HK1, HK2, HLA-A, HLA-B, HLA-C, HLA-DMA, HLA-DMB, HLA-DOA, HLA-DOB, HLA-DPA1, HLA-DPB1, HLA-DQA1, HLA-DQA2, HLA-DQB1, HLA-DQB2, HLA-DRA, HLA-DRB1, HLA-DRB3, HLA-DRB4, HLA-DRB5, HLA-E, HLA-F, HLA-G, HLX, HMGB1, HMOX1, HOXB9, HRAS, HRH1, HRH2, HS3ST1, HSPA5, HSPD1, HSPG2, HSPH1, HTR2A, HTR2B, HTR2C, HTR4, HTR5A, HTR6, HTR7, HTRA1, IBSP, ICAM1, ICAM2, ICAM3, ICAM4, ICAM5, ICOS, ICOSLG, IDE, IDO1, IDS, IER3, IFI30, IFNA2, IFNB1, IFNG, IFNL1, IGF1, IGF1R, IGF2, IGFBP1, IGFBP2, IGFBP3, IHH, IKBKB, IKBKG, IL10, IL12A, IL12B, IL12RB1, IL15, IL18, IL1A, IL1B, IL2, IL20RB, IL21, IL23A, IL23R, IL27RA, IL2RA, IL36B, IL36R, IL4, IL4R, IL6, IL6ST, IL7, IL7R, ILK, INHA, IRAK1, IRF1, IRS2, ISG20, ITGA1, ITGA10, ITGA11, ITGA2, ITGA2B, ITGA3, ITGA4, ITGA5, ITGA6, ITGA7, ITGA8, ITGA9, ITGAD, ITGAE, ITGAL, ITGAM, ITGAV, ITGAX, ITGB1, ITGB2, ITGB3, ITGB4, ITGB5, ITGB6, ITGB7, ITGB8, ITPKA, ITPKB, ITPR1, ITPR2, ITPR3, JAG1, JAG2, JAK1, JAK3, JAM2, JAM3, JMJD6, JUN, KCNJ8, KDELR3, KDM3A, KDR, KIF11, KIF15, KIF18A, KIF22, KIF23, KIF26A, KIF26B, KIF2A, KIF2B, KIF2C, KIF3A, KIF3B, KIF3C, KIF4A, KIF4B, KIF5A, KIFAP3, KLC1, KLC2, KLF4, KLF6, KLF7, KLHL24, KLK2, KLK7, KLKB1, KLRC4-KLRK1, KLRK1, LAG3, LALBA, LAMA1, LAMA2, LAMA3, LAMA4, LAMA5, LAMB1, LAMB2, LAMB3, LAMB4, LAMC1, LAMC2, LAMC3, LAPTM5, LARGE1, LAX1, LCK, LDHA, LDHC, LEF1, LEP, LGALS1, LGALS3, LGALS7B, LGALS9, LGALS9B, LGALS9C, LGMN, LHCGR, LILRB1, LILRB2, LILRB4, LNPEP, LOX, LOXL1, LOXL2, LOXL3, LOXL4, LPL, LRP4, LRPAP1, LRRC32, LTB4R2, LTBP1, LTBP2, LTBP3, LTBP4, LUM, LXN, LYN, MAD1L1, MADCAM1, MAFF, MAGI1, MALT1, MAP2K1, MAP3K1, MAP3K8, MAPK1, MAPK10, MAPK3, MAPK8, MAPK9, MARCHF1, MARCHF7, MARCHF8, MATN1, MATN3, MATN4, MDK, MEGF10, MET, MFAP1, MFAP2, MFAP3, MFAP4, MFAP5, MFSD6, MIA3, MIF, MMP1, MMP10, MMP11, MMP12, MMP13, MMP14, MMP15, MMP16, MMP17, MMP19, MMP2, MMP20, MMP24, MMP25, MMP3, MMP7, MMP8, MMP9, MR1, MSN, MSX1, MT1E, MT2A, MUSK, MXI1, MYB, MYH9, MYL10, MYL11, MYL12A, MYL12B, MYL2, MYL5, MYL7, MYL9, MYLK, MYLK2, MYLK3, NAGK, NCAM1, NCAN, NCF1, NCF2, NCF4, NCK1, NCK2, NCKAP1L, NCSTN, NDFIP1, NDRG1, NDST1, NDST2, NEDD4L, NFAT5, NFIL3, NFKBID, NFKBIZ, NID1, NID2, NKAP, NLRP3, NOCT, NOD1, NOD2, NODAL, NOS1, NOS2, NOS3, NR3C1, NR4A3, NRARP, NRP1, NRXN1, NT5E, NTN4, NTSR1, OLR1, OPTC, OSBPL1A, OXTR, P2RX1, P2RX2, P2RX3, P2RX4, P2RX5, P2RX6, P2RX7, P3H1, P3H2, P3H3, P4HA1, P4HA2, P4HA3, P4HB, PAG1, PAK1, PAK2, PAK3, PAK4, PAK5, PAK6, PAM, PARVA, PARVB, PARVG, PAWR, PCK1, PCOLCE, PCOLCE2, PDCD1, PDCD1LG2, PDE1A, PDE1B, PDE1C, PDGFA, PDGFB, PDGFC, PDGFD, PDGFRA, PDGFRB, PDIA3, PDK1, PDK3, PDPK1, PDPN, PECAM1, PELI1, PF4, PFKFB3, PFKL, PFKP, PGAM2, PGF, PGK1, PGLYRP1, PGM1, PGM2, PHKA1, PHKA2, PHKB, PHKG1, PHKG2, PHYKPL, PIEZO1, PIK3CA, PIK3CB, PIK3CD, PIK3CG, PIK3R1, PIK3R2, PIK3R3, PIK3R5, PIK3R6, PIKFYVE, PIM1, PIP5K1C, PKLR, PKP1, PLA2G2D, PLA2G2F, PLAC8, PLAUR, PLCB1, PLCB2, PLCB3, PLCB4, PLCD1, PLCD3, PLCD4, PLCE1, PLCG1, PLCG2, PLCZ1, PLEC, PLG, PLIN2, PLN, PLOD1, PLOD2, PLOD3, PLPP3, PNP, PNRC1, PODXL, PODXL2, POSTN, PPARA, PPARGC1A, PPFIA4, PPIB, PPID, PPP1CA, PPP1CB, PPP1CC, PPP1R12A, PPP1R15A, PPP1R3C, PPP3CA, PPP3CB, PPP3CC, PPP3R1, PPP3R2, PRDX2, PRDX5, PRG2, PRKACA, PRKACB, PRKACG, PRKAR1A, PRKCA, PRKCB, PRKCG, PRKCQ, PRKCZ, PRKX, PRNP, PRSS1, PRSS2, PSEN1, PSMA1, PSMA2, PSMA3, PSMA4, PSMA5, PSMA6, PSMA7, PSMA8, PSMB1, PSMB10, PSMB11, PSMB2, PSMB3, PSMB4, PSMB5, PSMB6, PSMB7, PSMB8, PSMB9, PSMC1, PSMC2, PSMC3, PSMC4, PSMC5, PSMC6, PSMD1, PSMD10, PSMD11, PSMD12, PSMD13, PSMD14, PSMD2, PSMD3, PSMD4, PSMD5, PSMD6, PSMD7, PSMD8, PSMD9, PSME1, PSME2, PSME3, PSME4, PSMF1, PTAFR, PTEN, PTGER1, PTGER3, PTGFR, PTK2, PTK2B, PTPN11, PTPN2, PTPN22, PTPN23, PTPN6, PTPRC, PTPRS, PTPRU, PXDN, PXN, PYCARD, PYGM, RAB10, RAB27A, RAB32, RAB33A, RAB34, RAB35, RAB3B, RAB3C, RAB4A, RAB5B, RAB6A, RAB7A, RAB8B, RAC1, RAC2, RAC3, RACGAP1, RAF1, RAG1, RAP1A, RAP1B, RAPGEF1, RARA, RASAL3, RASGRF1, RBPJ, RC3H1, RC3H2, RELA, RELB, RELN, RFTN1, RHOA, RHOH, RILP, RIPK2, RIPOR2, RNASE10, ROCK1, ROCK2, RORA, RPS3, RRAGD, RUNX1, RUNX3, RYR1, RYR2, RYR3, S100A4, S100A8, S100A9, SAP30, SAR1B, SART1, SASH3, SCARB1, SCGB1A1, SCRIB, SCUBE1, SCUBE3, SDC1, SDC2, SDC3, SDC4, SEC13, SEC22B, SEC23A, SEC24A, SEC24B, SEC24C, SEC24D, SEC31A, SELE, SELENBP1, SELENOK, SELL, SELP, SELPLG, SEMA4D, SERPINA5, SERPINE1, SERPINF2, SERPINH1, SFTPD, SH3GL2, SH3PXD2A, SHC1, SHC2, SHC3, SHC4, SHH, SIAH2, SIRPA, SIRPB1, SIRPG, SKAP1, SLC11A1, SLC25A1, SLC25A31, SLC25A4, SLC25A5, SLC25A6, SLC2A1, SLC2A3, SLC2A5, SLC37A4, SLC39A8, SLC6A6, SLC7A1, SLC8A1, SLC8A2, SLC8A3, SLCO2A1, SMAD7, SNAP23, SOCS1, SOCS5, SOCS6, SOS1, SOS2, SOX12, SOX13, SOX2, SOX4, SPARC, SPHK1, SPHK2, SPN, SPOCK3, SPP1, SPTA1, SPTBN2, SRC, SRPX, ST3GAL4, STAT5B, STBD1, STC1, STC2, STK10, SULT2B1, SYK, TACR1, TACR2, TACR3, TAP1, TAP2, TAPBP, TAPBPL, TARM1, TBX21, TBXA2R, TES, TESPA1, TFRC, TGFB1, TGFB2, TGFB3, TGFBI, TGFBR2, TGM2, THBD, THBS1, THBS2, THBS3, THBS4, THY1, TIGIT, TIMP1, TIMP2, TIPARP, TIPE2, TJP1, TKTL1, TLL1, TLL2, TLN1, TLN2, TMEM131L, TMEM45A, TMIGD2, TMPRSS6, TNC, TNF, TNFAIP3, TNFRSF13C, TNFRSF14, TNFRSF21, TNFSF11, TNFSF13B, TNFSF14, TNFSF18, TNFSF4, TNFSF9, TNIP1, TNN, TNNC1, TNNC2, TNR, TNXB, TPBG, TPD52, TPI1, TPSAB1, TPST2, TRAF6, TRAPPC4, TREM2, TREX1, TRHR, TRPC1, TTR, TWSG1, UGP2, UMOD, VAMP3, VAMP8, VASP, VAV1, VAV2, VAV3, VCAM1, VCAN, VCL, VDAC1, VDAC2, VDAC3, VEGFA, VEGFB, VEGFC, VEGFD, VHL, VLDLR, VNN1, VSIG4, VSIR, VTCN1, VTN, VWF, WAS, WDFY4, WNK1, WNT3A, WNT5A, WSB1, XBP1, XCL1, XIAP, XPNPEP1, YES1, YTHDF1, ZAP70, ZBTB1, ZBTB16, ZBTB7B, ZC3H12A, ZC3H8, ZDHHC21, ZFP36, ZMIZ1, ZNF292, ZP3, ZP4, ZYX

Column: MOL2-17-629-s002.xlsx-Hallmark_genesets-Supplementary_Table_2a_Curated_gene_signatures_for_the_estimation_of_immune_cell_infiltration
Caption: glioma single‐cell RNA studies were included to form a glioma‐specific immune gene panel (Table **S2**)  Table S2. Gene sets of transcriptomic signatures  Click here for additional data file
Genes (113): ALDH18A1, ARFGAP1, ASNS, ATF3, ATF4, ATF6, ATP6V0D1, BAG3, BANF1, CALR, CCL2, CEBPB, CEBPG, CHAC1, CKS1B, CNOT2, CNOT4, CNOT6, CXXC1, DCP1A, DCP2, DCTN1, DDIT4, DDX10, DKC1, DNAJA4, DNAJB9, DNAJC3, EDC4, EDEM1, EEF2, EIF2AK3, EIF2S1, EIF4A1, EIF4A2, EIF4A3, EIF4E, EIF4EBP1, EIF4G1, ERN1, ERO1A, EXOC2, EXOSC1, EXOSC10, EXOSC2, EXOSC4, EXOSC5, EXOSC9, FKBP14, FUS, GEMIN4, GOSR2, H2AX, HERPUD1, HSP90B1, HSPA5, HSPA9, HYOU1, IARS1, IFIT1, IGFBP1, IMP3, KDELR3, KHSRP, KIF5B, LSM1, LSM4, MTHFD2, MTREX, NABP1, NFYA, NFYB, NHP2, NOLC1, NOP14, NOP56, NPM1, PAIP1, PARN, PDIA5, PDIA6, POP4, PREB, PSAT1, RPS14, RRP9, SDAD1, SEC11A, SEC31A, SERP1, SHC1, SKIC3, SLC1A4, SLC30A5, SLC7A5, SPCS1, SPCS3, SRPRA, SRPRB, SSR1, STC2, TARS1, TATDN2, TSPYL2, TUBB2A, VEGFA, WFS1, WIPI1, XBP1, XPOT, YIF1A, YWHAZ, ZBTB17

Column: MOL2-17-629-s002.xlsx-Hallmark_genesets-Unnamed_1
Caption: glioma single‐cell RNA studies were included to form a glioma‐specific immune gene panel (Table **S2**)  Table S2. Gene sets of transcriptomic signatures  Click here for additional data file
Genes (200): ABCA1, ACKR3, AREG, ATF3, ATP2B1, B4GALT1, B4GALT5, BCL2A1, BCL3, BCL6, BHLHE40, BIRC2, BIRC3, BMP2, BTG1, BTG2, BTG3, CCL2, CCL20, CCL4, CCL5, CCN1, CCND1, CCNL1, CCRL2, CD44, CD69, CD80, CD83, CDKN1A, CEBPB, CEBPD, CFLAR, CLCF1, CSF1, CSF2, CXCL1, CXCL10, CXCL11, CXCL2, CXCL3, CXCL6, DENND5A, DNAJB4, DRAM1, DUSP1, DUSP2, DUSP4, DUSP5, EDN1, EFNA1, EGR1, EGR2, EGR3, EHD1, EIF1, ETS2, F2RL1, F3, FJX1, FOS, FOSB, FOSL1, FOSL2, FUT4, G0S2, GADD45A, GADD45B, GCH1, GEM, GFPT2, GPR183, HBEGF, HES1, ICAM1, ICOSLG, ID2, IER2, IER3, IER5, IFIH1, IFIT2, IFNGR2, IL12B, IL15RA, IL18, IL1A, IL1B, IL23A, IL6, IL6ST, IL7R, INHBA, IRF1, IRS2, JAG1, JUN, JUNB, KDM6B, KLF10, KLF2, KLF4, KLF6, KLF9, KYNU, LAMB3, LDLR, LIF, LITAF, MAFF, MAP2K3, MAP3K8, MARCKS, MCL1, MSC, MXD1, MYC, NAMPT, NFAT5, NFE2L2, NFIL3, NFKB1, NFKB2, NFKBIA, NFKBIE, NINJ1, NR4A1, NR4A2, NR4A3, OLR1, PANX1, PDE4B, PDLIM5, PER1, PFKFB3, PHLDA1, PHLDA2, PLAU, PLAUR, PLEK, PLK2, PLPP3, PMEPA1, PNRC1, PPP1R15A, PTGER4, PTGS2, PTPRE, PTX3, RCAN1, REL, RELA, RELB, RHOB, RIGI, RIPK2, RNF19B, SAT1, SDC4, SERPINB2, SERPINB8, SERPINE1, SGK1, SIK1, SLC16A6, SLC2A3, SLC2A6, SMAD3, SNN, SOCS3, SOD2, SPHK1, SPSB1, SQSTM1, STAT5A, TANK, TAP1, TGIF1, TIPARP, TLR2, TNC, TNF, TNFAIP2, TNFAIP3, TNFAIP6, TNFAIP8, TNFRSF9, TNFSF9, TNIP1, TNIP2, TRAF1, TRIB1, TRIP10, TSC22D1, TUBB2A, VEGFA, YRDC, ZBTB10, ZC3H12A, ZFP36

Column: MOL2-17-629-s002.xlsx-Hallmark_genesets-Unnamed_2
Caption: glioma single‐cell RNA studies were included to form a glioma‐specific immune gene panel (Table **S2**)  Table S2. Gene sets of transcriptomic signatures  Click here for additional data file
Genes (54): ACVR1, APC, ARID4B, BCAR3, BMP2, BMPR1A, BMPR2, CDH1, CDK9, CDKN1C, CTNNB1, ENG, FKBP1A, FNTA, FURIN, HDAC1, HIPK2, ID1, ID2, ID3, IFNGR2, JUNB, KLF10, LEFTY2, LTBP2, MAP3K7, NCOR2, NOG, PMEPA1, PPM1A, PPP1CA, PPP1R15A, RAB31, RHOA, SERPINE1, SKI, SKIL, SLC20A1, SMAD1, SMAD3, SMAD6, SMAD7, SMURF1, SMURF2, SPTBN1, TGFB1, TGFBR1, TGIF1, THBS1, TJP1, TRIM33, UBE2D3, WWTR1, XIAP

Column: MOL2-17-629-s002.xlsx-Hallmark_genesets-Unnamed_3
Caption: glioma single‐cell RNA studies were included to form a glioma‐specific immune gene panel (Table **S2**)  Table S2. Gene sets of transcriptomic signatures  Click here for additional data file
Genes (49): ABCC1, ATOX1, CAT, CDKN2D, EGLN2, ERCC2, FES, FTL, G6PD, GCLC, GCLM, GLRX, GLRX2, GPX3, GPX4, GSR, HHEX, HMOX2, IPCEF1, JUNB, LAMTOR5, LSP1, MBP, MGST1, MPO, MSRA, NDUFA6, NDUFB4, NDUFS2, NQO1, OXSR1, PDLIM1, PFKP, PRDX1, PRDX2, PRDX4, PRDX6, PRNP, PTPA, SBNO2, SCAF4, SELENOS, SOD1, SOD2, SRXN1, STK25, TXN, TXNRD1, TXNRD2

Column: MOL2-17-629-s002.xlsx-Hallmark_genesets-Unnamed_4
Caption: glioma single‐cell RNA studies were included to form a glioma‐specific immune gene panel (Table **S2**)  Table S2. Gene sets of transcriptomic signatures  Click here for additional data file
Genes (200): AK2, ANP32E, ASF1A, ASF1B, ATAD2, AURKA, AURKB, BARD1, BIRC5, BRCA1, BRCA2, BRMS1L, BUB1B, CBX5, CCNB2, CCNE1, CCP110, CDC20, CDC25A, CDC25B, CDCA3, CDCA8, CDK1, CDK4, CDKN1A, CDKN1B, CDKN2A, CDKN2C, CDKN3, CENPE, CENPM, CHEK1, CHEK2, CIT, CKS1B, CKS2, CNOT9, CSE1L, CTCF, CTPS1, DCK, DCLRE1B, DCTPP1, DDX39A, DEK, DEPDC1, DIAPH3, DLGAP5, DNMT1, DONSON, DSCC1, DUT, E2F8, EED, EIF2S1, ESPL1, EXOSC8, EZH2, FASTKD4, GINS1, GINS3, GINS4, GSPT1, H2AX, H2AZ1, HELLS, HMGA1, HMGB2, HMGB3, HMMR, HNRNPD, HUS1, ILF3, ING3, IPO7, JPT1, KIF18B, KIF22, KIF2C, KIF4A, KPNA2, LBR, LIG1, LMNB1, LUC7L3, LYAR, MAD2L1, MCM2, MCM3, MCM4, MCM5, MCM6, MCM7, MELK, MKI67, MLH1, MMS22L, MRE11, MSH2, MTHFD2, MXD3, MYBL2, MYC, NAA38, NAP1L1, NASP, NBN, NCAPD2, NME1, NOLC1, NOP56, NUDT21, NUP107, NUP153, NUP205, ORC2, ORC6, PA2G4, PAICS, PAN2, PCNA, PDS5B, PHF5A, PLK1, PLK4, PMS2, PNN, POLA2, POLD1, POLD2, POLD3, POLE, POLE4, POP7, PPM1D, PPP1R8, PRDX4, PRIM2, PRKDC, PRPS1, PSIP1, PSMC3IP, PTTG1, RACGAP1, RAD1, RAD21, RAD50, RAD51AP1, RAD51C, RAN, RANBP1, RBBP7, RFC1, RFC2, RFC3, RNASEH2A, RPA1, RPA2, RPA3, RRM2, SHMT1, SLBP, SMC1A, SMC3, SMC4, SMC6, SNRPB, SPAG5, SPC24, SPC25, SRSF1, SRSF2, SSRP1, STAG1, STMN1, SUV39H1, SYNCRIP, TACC3, TCF19, TFRC, TIMELESS, TIPIN, TK1, TMPO, TOP2A, TP53, TRA2B, TRIP13, TUBB, TUBG1, UBE2S, UBE2T, UBR7, UNG, USP1, WDR90, WEE1, XPO1, XRCC6, ZW10

Column: MOL2-17-629-s002.xlsx-Hallmark_genesets-Unnamed_5
Caption: glioma single‐cell RNA studies were included to form a glioma‐specific immune gene panel (Table **S2**)  Table S2. Gene sets of transcriptomic signatures  Click here for additional data file
Genes (199): ABAT, ABCC5, ABHD4, ACVR1B, ADA, AEN, AK1, ALOX15B, ANKRA2, APAF1, APP, ATF3, BAIAP2, BAK1, BAX, BLCAP, BMP2, BTG1, BTG2, CASP1, CCND2, CCND3, CCNG1, CCNK, CCP110, CD81, CD82, CDH13, CDK5R1, CDKN1A, CDKN2A, CDKN2AIP, CDKN2B, CEBPA, CGRRF1, CLCA2, COQ8A, CSRNP2, CTSD, CTSF, CYFIP2, DCXR, DDB2, DDIT3, DDIT4, DEF6, DGKA, DNTTIP2, DRAM1, EI24, ELP1, EPHA2, EPHX1, EPS8L2, ERCC5, F2R, FAM162A, FAS, FBXW7, FDXR, FGF13, FOS, FOXO3, FUCA1, GADD45A, GLS2, GM2A, GPX2, H1-2, H2AC25, H2AJ, HBEGF, HDAC3, HEXIM1, HINT1, HMOX1, HRAS, HSPA4L, IER3, IER5, IFI30, IL1A, INHBB, IP6K2, IRAG2, IRAK1, ISCU, ITGB4, JAG2, JUN, KIF13B, KLF4, KLK8, KRT17, LDHB, LIF, MAPKAPK3, MDM2, MKNK2, MXD1, MXD4, NDRG1, NHLH2, NINJ1, NOL8, NOTCH1, NUDT15, NUPR1, OSGIN1, PCNA, PDGFA, PERP, PHLDA3, PIDD1, PITPNC1, PLK2, PLK3, PLXNB2, PMM1, POLH, POM121, PPM1D, PPP1R15A, PRKAB1, PRMT2, PROCR, PTPN14, PTPRE, RAB40C, RACK1, RAD51C, RAD9A, RALGDS, RAP2B, RB1, RCHY1, RETSAT, RGS16, RHBDF2, RNF19B, RPL18, RPL36, RPS12, RPS27L, RRAD, RRP8, RXRA, S100A10, S100A4, SAT1, SDC1, SEC61A1, SERPINB5, SERTAD3, SESN1, SFN, SLC19A2, SLC35D1, SLC3A2, SLC7A11, SOCS1, SP1, SPHK1, ST14, STEAP3, STOM, TAP1, TAX1BP3, TCHH, TCN2, TGFA, TGFB1, TM4SF1, TM7SF3, TNFSF9, TNNI1, TOB1, TP53, TP63, TPD52L1, TPRKB, TRAF4, TRAFD1, TRIAP1, TRIB3, TSC22D1, TSPYL2, TXNIP, UPP1, VAMP8, VDR, VWA5A, WRAP73, WWP1, XPC, ZBTB16, ZFP36L1, ZMAT3, ZNF365

Column: MOL2-17-629-s002.xlsx-Hallmark_genesets-Unnamed_6
Caption: glioma single‐cell RNA studies were included to form a glioma‐specific immune gene panel (Table **S2**)  Table S2. Gene sets of transcriptomic signatures  Click here for additional data file
Genes (200): ABCE1, ACP1, AIMP2, AP3S1, APEX1, BUB3, C1QBP, CAD, CANX, CBX3, CCNA2, CCT2, CCT3, CCT4, CCT5, CCT7, CDC20, CDC45, CDK2, CDK4, CLNS1A, CNBP, COPS5, COX5A, CSTF2, CTPS1, CUL1, CYC1, DDX18, DDX21, DEK, DHX15, DUT, EEF1B2, EIF1AX, EIF2S1, EIF2S2, EIF3B, EIF3D, EIF3J, EIF4A1, EIF4E, EIF4G2, EIF4H, EPRS1, ERH, ETF1, EXOSC7, FAM120A, FBL, G3BP1, GLO1, GNL3, GOT2, GSPT1, H2AZ1, HDAC2, HDDC2, HDGF, HNRNPA1, HNRNPA2B1, HNRNPA3, HNRNPC, HNRNPD, HNRNPR, HNRNPU, HPRT1, HSP90AB1, HSPD1, HSPE1, IARS1, IFRD1, ILF2, IMPDH2, KARS1, KPNA2, KPNB1, LDHA, LSM2, LSM7, MAD2L1, MCM2, MCM4, MCM5, MCM6, MCM7, MRPL23, MRPL9, MRPS18B, MYC, NAP1L1, NCBP1, NCBP2, NDUFAB1, NHP2, NME1, NOLC1, NOP16, NOP56, NPM1, ODC1, ORC2, PA2G4, PABPC1, PABPC4, PCBP1, PCNA, PGK1, PHB1, PHB2, POLD2, POLE3, PPIA, PPM1G, PRDX3, PRDX4, PRPF31, PRPS2, PSMA1, PSMA2, PSMA4, PSMA6, PSMA7, PSMB2, PSMB3, PSMC4, PSMC6, PSMD1, PSMD14, PSMD3, PSMD7, PSMD8, PTGES3, PWP1, RACK1, RAD23B, RAN, RANBP1, RFC4, RNPS1, RPL14, RPL18, RPL22, RPL34, RPL6, RPLP0, RPS10, RPS2, RPS3, RPS5, RPS6, RRM1, RRP9, RSL1D1, RUVBL2, SERBP1, SET, SF3A1, SF3B3, SLC25A3, SMARCC1, SNRPA, SNRPA1, SNRPB2, SNRPD1, SNRPD2, SNRPD3, SNRPG, SRM, SRPK1, SRSF1, SRSF2, SRSF3, SRSF7, SSB, SSBP1, STARD7, SYNCRIP, TARDBP, TCP1, TFDP1, TOMM70, TRA2B, TRIM28, TUFM, TXNL4A, TYMS, U2AF1, UBA2, UBE2E1, UBE2L3, USP1, VBP1, VDAC1, VDAC3, XPO1, XPOT, XRCC6, YWHAE, YWHAQ

Column: MOL2-17-629-s002.xlsx-Hallmark_genesets-Unnamed_7
Caption: glioma single‐cell RNA studies were included to form a glioma‐specific immune gene panel (Table **S2**)  Table S2. Gene sets of transcriptomic signatures  Click here for additional data file
Genes (200): ABCB7, ACAA1, ACAA2, ACADM, ACADSB, ACADVL, ACAT1, ACO2, AFG3L2, AIFM1, ALAS1, ALDH6A1, ATP1B1, ATP5F1A, ATP5F1B, ATP5F1C, ATP5F1D, ATP5F1E, ATP5MC1, ATP5MC2, ATP5MC3, ATP5ME, ATP5MF, ATP5MG, ATP5PB, ATP5PD, ATP5PF, ATP5PO, ATP6AP1, ATP6V0B, ATP6V0C, ATP6V0E1, ATP6V1C1, ATP6V1D, ATP6V1E1, ATP6V1F, ATP6V1G1, ATP6V1H, BAX, BCKDHA, BDH2, CASP7, COX10, COX11, COX15, COX17, COX4I1, COX5A, COX5B, COX6A1, COX6B1, COX6C, COX7A2, COX7A2L, COX7B, COX7C, COX8A, COXFA4, CPT1A, CS, CYB5A, CYB5R3, CYC1, CYCS, DECR1, DLAT, DLD, DLST, ECH1, ECHS1, ECI1, ETFA, ETFB, ETFDH, FDX1, FH, FXN, GLUD1, GOT2, GPI, GPX4, GRPEL1, HADHA, HADHB, HCCS, HSD17B10, HSPA9, HTRA2, IDH1, IDH2, IDH3A, IDH3B, IDH3G, IMMT, ISCA1, ISCU, LDHA, LDHB, LRPPRC, MAOB, MDH1, MDH2, MFN2, MGST3, MPC1, MRPL11, MRPL15, MRPL34, MRPL35, MRPS11, MRPS12, MRPS15, MRPS22, MRPS30, MTRF1, MTRR, MTX2, NDUFA1, NDUFA2, NDUFA3, NDUFA5, NDUFA6, NDUFA7, NDUFA8, NDUFA9, NDUFAB1, NDUFB1, NDUFB2, NDUFB3, NDUFB4, NDUFB5, NDUFB6, NDUFB7, NDUFB8, NDUFC1, NDUFC2, NDUFS1, NDUFS2, NDUFS3, NDUFS4, NDUFS6, NDUFS7, NDUFS8, NDUFV1, NDUFV2, NNT, NQO2, OAT, OGDH, OPA1, OXA1L, PDHA1, PDHB, PDHX, PDK4, PDP1, PHB2, PHYH, PMPCA, POLR2F, POR, PRDX3, RETSAT, RHOT1, RHOT2, SDHA, SDHB, SDHC, SDHD, SLC25A11, SLC25A12, SLC25A20, SLC25A3, SLC25A4, SLC25A5, SLC25A6, SUCLA2, SUCLG1, SUPV3L1, SURF1, TCIRG1, TIMM10, TIMM13, TIMM17A, TIMM50, TIMM8B, TIMM9, TOMM22, TOMM70, UQCR10, UQCR11, UQCRB, UQCRC1, UQCRC2, UQCRFS1, UQCRH, UQCRQ, VDAC1, VDAC2, VDAC3

Column: MOL2-17-629-s002.xlsx-Hallmark_genesets-Unnamed_8
Caption: glioma single‐cell RNA studies were included to form a glioma‐specific immune gene panel (Table **S2**)  Table S2. Gene sets of transcriptomic signatures  Click here for additional data file
Genes (200): ABLIM1, ACHE, ACSL1, ACTA1, ACTC1, ACTN2, ACTN3, ADAM12, ADCY9, AEBP1, AGL, AGRN, AK1, AKT2, ANKRD2, APLNR, APOD, APP, ATP2A1, ATP6AP1, BAG1, BDKRB2, BHLHE40, BIN1, CACNA1H, CACNG1, CAMK2B, CASQ1, CASQ2, CAV3, CD36, CDH13, CDKN1A, CFD, CHRNA1, CHRNB1, CHRNG, CKB, CKM, CKMT2, CLU, CNN3, COL15A1, COL1A1, COL3A1, COL4A2, COL6A2, COL6A3, COX6A2, COX7A1, CRAT, CRYAB, CSRP3, CTF1, DAPK2, DENND2B, DES, DMD, DMPK, DTNA, EFS, EIF4A2, ENO3, EPHB3, ERBB3, FABP3, FDPS, FGF2, FHL1, FKBP1B, FLII, FOXO4, FST, FXYD1, GAA, GABARAPL2, GADD45B, GJA5, GNAO1, GPX3, GSN, HBEGF, HDAC5, HRC, HSPB2, HSPB8, IFRD1, IGF1, IGFBP3, IGFBP7, ITGA7, ITGB1, ITGB4, ITGB5, KCNH1, KCNH2, KIFC3, KLF5, LAMA2, LARGE1, LDB3, LPIN1, LSP1, MAPK12, MAPRE3, MB, MEF2A, MEF2C, MEF2D, MRAS, MYBPC3, MYBPH, MYF6, MYH1, MYH11, MYH2, MYH3, MYH4, MYH7, MYH8, MYH9, MYL1, MYL11, MYL2, MYL3, MYL4, MYL6B, MYL7, MYLK, MYO1C, MYOG, MYOM1, MYOM2, MYOZ1, NAV2, NCAM1, NOS1, NOTCH1, NQO1, OCEL1, PC, PDE4DIP, PDLIM7, PFKM, PGAM2, PICK1, PKIA, PLXNB2, PPFIA4, PPP1R3C, PRNP, PSEN2, PTGIS, PTP4A3, PVALB, PYGM, RB1, REEP1, RIT1, RYR1, SCD, SCHIP1, SGCA, SGCD, SGCG, SH2B1, SH3BGR, SIRT2, SLC6A8, SLN, SMTN, SOD3, SORBS1, SORBS3, SPARC, SPDEF, SPEG, SPHK1, SPTAN1, SSPN, STC2, SVIL, SYNGR2, TAGLN, TCAP, TEAD4, TGFB1, TNNC1, TNNC2, TNNI1, TNNI2, TNNT1, TNNT2, TNNT3, TPD52L1, TPM2, TPM3, TSC2, VIPR1, WWTR1
